Paper: PMC8709233
Gene lists read by software from the paper's tables and supplementary files (Rummagene). Names were converted to human gene symbols, whatever the organism studied; row order is not kept.

Column: medicina-57-01375.nxml--DNA_Based_Genomic_Tests
Genes (6): ALK, BRAF, EGFR, KRAS, MET, TP53
